Paper: PMC3352660
Gene lists read by software from the paper's tables and supplementary files (Rummagene). Names were converted to human gene symbols, whatever the organism studied; row order is not kept.

Column: CDI2012-820394.nxml--Antigen
Caption: are linked to cell cycle or proliferation [13, 17, 22, 26, 35, 39, 45] (**Table 1**)  Expression profile and immune responses of promising immunotargets in MMIdiotypeMUC1WT1MAGE-C1RopporinRHAMMDKK1HM1.24
Genes (5): BST2 DKK1 HMMR MUC1 WT1
